Paper: PMC11139713
Gene lists read by software from the paper's tables and supplementary files (Rummagene). Names were converted to human gene symbols, whatever the organism studied; row order is not kept.

Column: 424_2024_2945_MOESM3_ESM.docx-0-Primers
Genes (5): SOX10 GAPDH PRPH TRPV1 NTRK1
